Gene lists read by software from the paper's tables and supplementary files (Rummagene). Names were converted to human gene symbols, whatever the organism studied; row order is not kept.

Genes (9): MT1A, MT1B, MT1E, MT1F, MT1G, MT1H, MT1X, MT3, MT4
Column: ijms-18-01237.nxml--MT_Isoform
Caption: in part, rests upon the occurrence of amino acids that are atypical for MTs. **Table 2**  Human metallothionien isoforms UniProtKB/Swiss-Prot, annotation score (from 0 to 5), information on protein or transcript level, and natural protein variants. Entry number of MT4 is provided from the NCBI data base due to the wrong protein sequence deposited in UniProt (MT4_HUMAN, P47944), which refers to an MT4 variant (30C → Y, R31 → W)MT1AMT1BMT1EMT1FMT1GMT1HMT1L (MT1R)MT1K (MT1M)MT1XMT2MT3MT4

Paper: PMC5486060
